Paper: PMC3553946
Gene lists read by software from the paper's tables and supplementary files (Rummagene). Names were converted to human gene symbols, whatever the organism studied; row order is not kept.

Column: gks1095.pdf-6-Unnamed_13
Genes (10): F12 F7 F2 F9 F5 F8 ATP5PF F3 F11 F10
